Source: Rummagene, which extracts columns of genes from supplementary tables. Genes are given as human symbols even where the study used another organism, and not in the table's order.

Genes (11): ADAM12, CNN2, DUOX2, G6PD, GSS, HAVCR2, KMT2C, MMP9, NCF1, TCF19, VDR
Column: cimb-47-00880.nxml-Table_2-Gene_Name

Paper: PMC12651673
